Paper: PMC7608067
Source: Rummagene, which extracts columns of genes from supplementary tables. Genes are given as human symbols even where the study used another organism, and not in the table's order.

Column: JEM_20200573_TableS2.xlsx-Table_S2-Unnamed_7
Caption: mutagenic process (Supek and Lehner, 2017). In our DLBCL and FL dataset, 504 kataegis (**Table S2**)  presents details of all kataegis identified in the DLBCL and FL genomes  Click here for additional data file
Genes (64): ACSF3, AFF3, AICDA, ARHGAP25, ARID5B, BACH2, BAZ2B, BCL2, BCL6, BCL7A, BLZF1, BTG1, BTG2, CACNA2D1, CEP290, CIITA, CXCR4, DTX1, EBF1, ERBB4, ETS1, EYS, GPC6, GRHPR, IGH, IGK, IGL, IMMP2L, IRAG2, IRF8, ISM1, ITPKB, KLF2, KLHL14, LPP, LRBA, MCL1, MYC, MYO6, NFIB, NLGN1, NPTX1, PAX5, PCLO, PIM1, PJA2, PPP1R12A, PRDM6, RASSF6, RCSD1, RHEX, RHOH, RUBCNL, SGK1, SLC38A11, ST6GAL1, SUPT3H, TAS1R1, TBC1D4, TMSB4X, TOP1, WWOX, ZFP36L1, ZNF608
